Paper: PMC4364658 (part 2 of 2)
Gene lists read by software from the paper's tables and supplementary files (Rummagene). Names were converted to human gene symbols, whatever the organism studied; row order is not kept.

Column: 12920_2015_82_MOESM4_ESM.xlsx-mir-574-3p-Gene
Genes (1206): GXYLT1 KCNJ12 TSC1 HOXA5 LMX1A SLC22A11 JMJD6 AACS FAM13B TASP1 FIGNL1 PRND IL2RB PACS2 DCAF7 LDHD RIMS3 GORASP2 LCN10 ZDHHC18 AQP8 EDEM1 BCAT1 GNAL GABRD TMCC1 SPATA2L CD274 KPNA4 GCNT3 AQP2 NOLC1 RAD51AP1 ERC2 IL16 PM20D2 SLC6A12 VPS8 LZIC FBXW9 PANX2 CXCR4 SNPH VCF1 PRRC2B SP140 SGPL1 ELAVL2 NENF TSHZ2 SENP2 MMP16 STAMBP DHDDS SLAMF1 PGCKA1 NRF1 GCNT2 NHS ATXN7L1 CDC14A MSRB3 HIPK2 LRCH4 PAFAH1B1 BRD9 SCN9A AMZ1 RAP1GAP AFAP1L1 HINFP MBP ZACN ST3GAL1 GTF2H5 ZSWIM5 SLC2A11 LRATD2 ABCC8 CDC14B PAK4 IER3 AMER2 RCHY1 ABLIM2 CDC25B FCSK AIFM2 DDX6 SAP18 POMT2 SRF TOLLIP QSOX2 CTDSPL DDHD1 DLL3 MAML1 ABR SPRY4 GTPBP1 SLAMF7 TRAF5 ZHX3 PPP1R3B CAMK2A SPATC1 SUDS3 IFNLR1 MMS19 CTPS1 FCRL5 ZNF563 SLC4A11 PHF13 CDC42BPA MTR TRABD TBKBP1 PXDC1 PGGHG CXCR2 NKG7 EIF2AK4 CCNL2 SPRR2G SUN1 ANKRD9 PRKCD CSDC2 IFT74 SRSF1 HERC2 WDR73 OCRL DPYSL3 SLC25A53 DIPK1C LAT AP5S1 RTN4R STAT5B SCFD2 SLC1A4 PHF2 SPIB SSX3 TIMP2 ATXN3 NABP2 GPER1 DIDO1 POFUT2 SNX21 RALGAPB BMPR2 UBTD1 HGSNAT UVSSA TANC2 CFAP74 FBXO45 PWWP2B DLG2 ATG4B PRDM1 PELI1 TMED1 PAQR3 AKT2 SERPINE1 ANKRD13C NR2C2 SWAP70 ARHGAP12 SLC9D1 DPY19L2 MRO SHB FANCA FADS1 CYTH3 ATF7 ASB1 COL7A1 RETREG3 SLC7A1 ENTREP3 SNX9 BET1L LLGL2 SCN1B KIAA0319L PLEKHG1 FETUB RAX RELL2 ADGRE3 VCAN SSRP1 MYH1 BCL6 WASF3 ARF3 GLIS2 ADGRA2 NFKBIE APC2 MED15 TOR1B TRRAP LRRC27 ACTR1A CCDC117 POLL C16orf54 MNX1 ATP2A2 PCGF3 TP53INP1 LASP1 TMC7 SAMD4A ZNF71 NR4A3 SERPINB2 WNT6 FNBP1 LSMEM1 ZDHHC23 NOM1 SSX1 SNN WWC2 LMOD1 ASCL2 CROT RRP1 GNA12 ATOSB FZD4 NLRC3 UBE2H NODAL ZNF652 STRAP STK35 SLC22A23 ZRANB1 SCML4 CTDSP1 SOCS4 UBR1 EDC3 FHL1 CRB2 PCBP3 HLA-DOA KCNMA1 CKS2 COL19A1 CEP350 MED29 SLC6A1 SCN4A LRRC15 LCMT2 CABP7 BMP3 CORO2A PLVAP GAS2L2 HIP1 USP47 COL9A1 ENO2 TAOK2 CDV3 ARFIP1 RP9 SP2 SLFN5 TLE3 HLA-A RORA ARHGEF10L POLR2E SLMAP PRELID3A INSM1 INSR MYO10 SCCPDH TMEM181 GPD1L FAT3 KLHL24 ICOSLG POLE PDLIM2 EIF1B CHLSN NT5DC1 SLC25A47 VPS53 TENM4 PHF19 HLA-F KITLG VMP1 ZNF598 PGLS BCORL1 ZXDB ZNF236 PSAP ATF6 KLF12 ARHGEF16 GLI3 TMEM120A ARNT MID1 AMOTL1 DTX4 MYH9 PRICKLE2 COL15A1 STX16 DCP1A RTEL1 EGFR EXOC3 CIC NDST1 ST8SIA1 RBM22 ID2 FA2H TTLL3 PPM1E GTF2E1 MPI FOXK1 SRSF10 TAB2 LIF JAKMIP1 DCAF5 DPYSL2 SYNJ2BP MTMR12 COL4A1 LIMK1 NADK ADAMTS3 PPP1R14C KLHL3 NAB2 WNT7B TAFA5 F2R MXRA7 DOCK9 PNN GABRA4 HM13 ZNF593 OSBPL2 SEC14L5 GOLPH3L MCC ERMN TPM3 CD28 DFFA KRT32 TMCC3 ZNF10 SEL1L ERLIN2 DNAJC16 PIGA CBX8 CHST12 SLC30A7 COX19 MEGF11 RNF207 PVRIG ANTXR2 NELFA BNC2 CCDC149 CHD1L BACE1 ELAC1 PEG3 GIT1 SPIN1 GFOD1 TOR2A GPR55 VRTN ANO7 CCNL1 PPARA F10 MPDZ MED22 DDX51 SPG7 NKX2-5 ZNF766 PDXK MTM1 BMPR1B MLXIPL TIMM29 ZC3HC1 MAPKAPK2 SNCB PRKCH WASHC4 ARK2N CTSB KCNK4 TRH SLC4A8 RAPGEF5 ZEB1 LETM1 BAHCC1 SHPK SSX5 B3GNT6 TMEM132B BTN2A1 ZNF175 OSMR SETDB1 PDE7A IL17RA SLC35F3 USP31 COL4A4 RCOR1 BOK PSD2 VAMP2 ANKFY1 PPP1R9A HPCAL1 MOB3B PNOC MECP2 UBE2D1 MLEC TNKS SYNPO2 LTB4R FRY CMTM4 WBP1L ADRA1B H2BC21 ZBTB47 RXRA TLNRD1 AIMP1 TTC23 COLQ SLC38A12 MTMR3 SOX21 PHACTR2 TUBB1 RTL6 VPS4A HIC1 SH3RF1 SLC12A7 TIMP3 TFAP2B ZNF226 EXOC3L1 ZNF462 ZNF395 BCL7B EXD2 NPHP4 GOLGA7B UCKL1 TET2 SLC16A14 TKFC AHDC1 WNT3 SHROOM2 VANGL1 TSSK1B GYG2 TNRC6B PLAGL1 TCEANC2 SPOCK2 C14orf39 CYP11B2 CABLES2 WNT5A DNLZ GNL3 REPS2 CNNM1 OTUD4 TNFSF14 SYNGAP1 VGLL4 ITPRIP NOL4L ANXA11 ELL2 POLR2L LYRM2 LZTS1 DENND3 BSN KXD1 SPRED2 GNG7 PYCR3 KMT2A UBE2B USP46 IGSF22 SCRN1 TEAD3 ACVR2B SCG3 HRH4 GPR135 THBD VAMP1 BTN2A2 ABCC5 ZNF3 ALKBH8 ZNF496 SF3B5 ATXN10 CASK CSE1L MN1 ATP2B3 KCNK10 IKZF1 CDC25C SAYSD1 MTUS2 DCBLD2 ZIM2 SPATA6L CUL2 NDUFA5 SSX2IP SLC45A4 RBM33 CREB5 LRRC23 NCOA5 CTU2 LARP1 LENG9 MUC20 CCSER2 PDE1B GREM1 ADAMTS17 HEG1 IGF1R SH3BP4 COX14 UBE2J2 LDB3 CDC42EP1 UBE2J1 PRX CLHC1 STEAP3 CEP164 BASP1 FAM219A COL5A1 FBXL5 MTNAP1 SLC10A7 CHMP6 SBF1 FOSB NRAS PEAK1 FATE1 ORAI2 CCDC137 ARFGEF2 ALDH3B2 CSTB MVB12B IDO2 AGPAT4 ANXA2 ZBTB34 PRXL2B ATP6AP1 DORIP1 KCTD7 ACSL3 FBXO34 ATXN1 MYT1 WIPI2 NMT2 ATP5IF1 CREBZF MESD EPHB3 RCAN2 MAPK11 PTGER3 RPRD1A MPPED1 CACNB1 ATP2A3 ITCH SAMD10 SREBF2 ADAM15 PDE7B CBX2 NIPA1 MACF1 REEP1 SLC7A6 MAPK12 COXFA4L2 RASL10B FUT9 TPCN1 TPD52L3 KIAA1549 RASAL2 GLYCTK NR1I2 MYRF PKD1 EFCAB14 MATN1 CMYA5 RPL28 PKNOX1 IFNGR2 SLC25A25 FBXO10 PPP6R1 CLCN7 BTG3 PRR14L VAX2 CHD2 PRRG1 DMAC2 CHST15 TSKU CCNJL MDGA1 BCAP31 CDK20 PSMB10 OTULIN SIDT2 SEMA6D MYO1C TIPRL ZNF667 SGMS2 TPO COMMD10 GALNT10 RPL27A GFRA2 KCTD16 CTXN3 PIM3 ZNF618 RAC1 PDGFRA TMED3 KLF5 KCTD10 CCDC82 GTF2E2 UBE3B CAPN10 SAFB2 TRAK1 EPHA8 PTTG1IP ITPR2 ERC1 CD151 WIPF2 PRDM16 AFDN RBSN NTAQ1 NRIP3 CDC25A THRA ADAMTS6 ATG2B RHBDD1 AP2A1 ZBTB5 SYK SOWAHC CARM1 VIPR1 GORAB LHFPL4 NT5C2 ILF3 STC1 CLASP2 ZNF555 POLR3H GRB2 HHATL HBS1L NABP1 POU6F1 TSPAN9 DIRAS2 TSNAX GABRQ CLN8 SPTBN1 RPUSD1 ZNF683 UBXN7 HTR7 EGR3 RPRD1B ANKRD27 ABCF2 STK32C GADD45G TNNI1 KREMEN1 KHNYN SLC39A3 TFAP4 TOMM20 TMEM9 CYTH1 QKI BTBD9 PLP1 UBE2Q1 CEACAM4 PKP1 GREM2 MCU PRKCB CDH23 SPRN COL1A1 PCDH1 TENM2 SMIM7 PLOD2 MATCAP2 BRWD1 FAM219B SLC6A15 NCAM1 CAMSAP1 DNM1 ELL KCNT1 FBXO40 MLC1 RGS3 HES2 KCMF1 PXDN ANKS1B SLC15A4 TTF2 DNAJA3 CLTC GPRIN1 TP63 LRATD1 MAU2 ZFAND4 ZC3H12C BTBD7 TNIP3 OLIG2 CIDEA PEPD BMP8A MLLT1 SIK2 USP24 MACO1 FBXO17 TMC8 TRAM2 USP45 ENDOD1 ID3 PITX1 AGFG2 MAP1B ATMIN STARD8 GALC FCHO2 SH3PXD2B PSMB2 MEAK7 DHCR7 YTHDF1 TRPM2 TNS1 VWA1 HAT1 DNAJC27 CACUL1 BLK DPP6 GPR63 CALB2 PMP22 CNTNAP2 APCDD1 FERMT1 CPLX2 MBNL1 KCNJ5 ASGR1 CAMK2G FLYWCH1 DAB2IP FANCC PRKCZ ZBTB18 AMER3 PCSK2 TMEM198 PPFIA4 RANBP3 PAFAH2 IPO5 PDPR SOHLH1 E2F1 ZNF544 ARHGAP35 ZNF577 DMPK GABBR1 CACNG4 DKK3 EMCN TNFRSF19 STRN3 MIMS2 RAB31 FOSL2 UBE2K ST8SIA3 MIMS1 CLRN3 TCF15 DNAH11 PACS1 B4GALT5 CCDC39 S100A3 NAP1L4 PDE4A CEACAM21 FCHSD1 GABBR2 MNT USP6NL MIA3 SMCR8 TET3 RASSF1 MAPK1IP1L TMEM266 TMEM186 CTC1 TEX2 KLHDC7B CD72 ADPRH CACFD1 ONECUT1 NPTX1 FUT6 SPTLC2 SMAD7 SLC68A1 DNAJC5B NXN RBM38 ZFP3 MTUS1 MAPKAP1 MAP2 CA12 LTB CALHM1 ZNF677 GOSR1 MMP24 SPSB4 LMNB2 HK1 MMP3 RNF19A DCTD SLFN13 LHX6 ING5 EBF4 COG3 PNMA8B FHOD1 PDE2A MAT2B EDARADD TMEM184A LILRB5 RRP15 NDRG1 SOCS5 MYOM1 GAPVD1 ATP2B2 FBXL18 SMIM8 SLC25A42 FAM53B PLEKHG3 ATXN7 SUZ12 OSBPL7 ADM2 ZSCAN20 FECH IL6 SLC5A3 CDX2 EDAR CDKN2D MSI1 ZMIZ2 DHX33 TMEM132D MGAT4B LEP SNRK EP300 C14orf119 CMIP ZNF558 CBFA2T3 NCOA3 PIK3R1 USP43 C9orf50 FOXF2 ATG9B ADCY1 OTUD7B ENSA MTSS2 HKDC1 ASPN DYRK2 ZNF696 ELOF1 TMPRSS11D MAP3K20 NAT9 SYNE2 TMEM63C NFIX UBTF MAP7D3 TFDP1 AMFR MPEG1 TBC1D16 GSTA4 MEX3B CABLES1 MARK2 PTPRE RBM24 PLCXD3 PRKAR1A NFYA IBA57 SLC26A2 RREB1 PMEPA1 SLC6A3 SSR1 PRKAR1B CLIP2 ZKSCAN2 BACE2 CCL19 TAF8 TBX5 SPIRE1 DEAF1 ZNF91 TCF4 CASZ1 ARFGAP1 FOLH1 UBFD1 CTTN ABCB9 HDAC4 GLIPR2 KCTD2 GPR20 TAFA4 GALNT6 BIRC5 PLEKHB2 GDNF SZT2 BRI3 PSD3 VGLL3 GABRP CDC123 DMP1 ARHGEF4 ARMH3 ELP3 SLC7A2 PTDSS1 WDR82 DCUN1D2 PTPRM ZCCHC14 PLS3 PREX1 EIF1AD JRK UBN1 ESR1 GAS2L1 RELT NSL1 PPARGC1B NFASC SERTAD2 S1PR3 BRD3 GOSR2 ASPNAT SPEF1 PRELID2 TCIM CAMK2B FBXO41 HPCAL4 IPCEF1 ATP5MJ USP40 PHF8 ELAVL1 ASL SMAP2 ARMC7 KLHL21 DOK6 SH3TC2 ATP11A FADD SERPINH1 TNRC6A CCDC25 DNMBP GRIA4 PKHD1 JPT1 SRPK3 NPAP1 CNOT6 TTC9 TRPC4AP MIDEAS CDC42SE2 ZNF660 GATAD2A MGLL ZNF275 MCF2L2 FAM110B CKAP4 FAT2 GEMIN7 OTUD3 PNLIPRP3 RFT1 ABHD6 NPTXR RAB11FIP2 MAP4 VSTM4 PHIP SLC41A3 CEP68 BCL9 ZNF282 SLC5A8 NF2 TBR1 BANP SEMA3E RHBDF1 RPRML BBS5 SLC39A6 ERG CHFR SGCD MDN1 DNAJC11 HDAC7 PADI1 GCDH EML1 SHROOM3 ZNF500 FGD6 ACVR1B DUS4L EAF1 RHBDF2 IRAK4 MADD FAIM2 PRMT1 CNOT12 UTP25 FARP1 LYPD3 KLF13 GNAO1 ETV5 NETO1 PPP1R13B FGF5 MYH14 CENPO UPF2 PLXNA2 NUCKS1 DUSP16 GOLGA1 ITGAM GP6 PCNX1 LRPPRC ZNF561 AFF3 WWTR1 DGKD TRIM54 ECE2 CELF4 PHF12 TPST1 AP2A2 CTXN1 LARP6 MYLK4 MPZL2 TMEM201 L3MBTL4 PCDH11Y MAPK9 TAPT1

Column: 12920_2015_82_MOESM4_ESM.xlsx-mir-652-Gene
Genes (1355): CD4 ZSCAN2 MYOM1 PEAR1 SBF2 EEF1A2 SPN GABRB3 ZNF319 TOX TPCN2 TGM4 MALL ZNF341 CX3CL1 CASP3 STK33 MXD4 KIAA1614 FAH COX20 MBOAT1 SLC17A7 KCNC1 MIOX TIPARP DENR KIAA1191 UBR2 AUTS2 CPAMD8 MUC20 MAU2 DENND5A RBMX2 SOX6 ADAMTS14 TRMT5 PSPH MCF2L2 TMEM131 TLK2 LHX6 LEPROTL1 NSD3 MYORG RETSAT ACOX1 TIMP3 HLCS ABCA13 YEATS2 CDK4 C19orf44 SYT6 CCDC57 USP47 CEP350 PURB HSPA14 BAG5 CAMLG EFR3A CCK FAM3A RBM19 ATP6V0A1 TRMT112 SOX21 PPP5C MOCS1 CLMB SLC25A44 EXT1 IPPK HAPLN4 INPP5D CNR1 NFE2L3 VCPIP1 FKBP5 SREBF1 CYP27C1 TSHZ2 GLOD4 SNRNP48 IVD TMED7 DDOST FDX1 SETD7 MXD1 TERF2 ELL CD93 SKA1 STXBP1 NOL4L FRMD4A PAEP AAK1 RALGPS1 ANO6 COX19 SLC39A9 FOXN4 FMNL3 LYNX1 FAIM2 SLC29A3 EXOC3L1 ZNF573 MFAP5 PHF19 AARS1 TMEM33 PLEKHF2 ATP7A TBL1X ZNF490 DCAF10 SMCR8 PRDM12 RAB11FIP4 PRKX SH3BGRL2 ABCA3 DAPK2 FCAR ATP9B KCNMB1 ACER3 TBX3 KRABD3 HNRNPU PRKAR1A NT5DC3 SLC35F2 GUCD1 FGF11 TMEM268 MOB1B PDPK1 CCDC88B CEP19 ITPA GRIA4 REEP1 NDST1 USP2 DSC3 FYTTD1 LNPK SGTA FOXO3 SGF29 GCLM RAB21 CNTNAP5 APBB2 C1orf198 FADS1 IL11 ACTR8 ALDH1L2 PTP4A1 SCD5 PI15 RTL8A CNOT6L ZBTB1 KCTD5 LMO4 RHBDL3 PTPRE ASB8 MTHFR SIRPG SNTB2 GLIS3 POLR2F ZNF221 ZNF500 CD3G SNX29 FLNB RPAP2 PPFIBP1 ZNF280C HSD3B7 HIP1 STK11 PSMB10 JCAD KRT36 EPHA3 CAPS BCL11A CABP7 SMAD2 RTL6 BSG RXRA GFRA4 FAM222B IFT54 MYOZ3 CARF ABHD17C ZNRF3 MKNK2 GLYAT MLLT6 ADPRS MYO6 BMP1 UGDH TMEM98 NLGN2 SRPRA TRIM41 OGG1 SH2D3C GLIPR2 ANXA6 RNGTT COX4I1 COMMD9 ZNF655 HOXB13 FGFR1 KIAA1549L LDLRAD4 INS BPIFB1 TBCCD1 ANKH RTN2 C14orf93 SMARCB1 SCAMP4 PER2 RBMS2 HEG1 IL6R RAB40B INO80E PABPN1 XPOT ACAD8 ULK3 CRTC1 PKD1 PIP4K2B RBM33 BCL2L14 ZER1 ARAF ZBTB7C OGDH PTPN9 MAP3K12 COX15 ADCY2 GOLPH3 LPIN2 ZNF362 NXF1 XRCC2 SMURF1 TIAM1 YME1L1 POP4 KLC2 UBE2I ATG16L2 SC5D CEMIP NSUN4 DAP WNT1 NAIF1 IRAK4 NHERF4 SNAP29 PNPT1 EMX1 ASB6 EFCAB11 NFKBIL1 SCAP CHRNA5 SACK1H LRRC25 DNAH14 RAPGEF3 WDR3 PCLAF MIDEAS FAM32A HOXA10 HS6ST3 GABRP ZNF608 LARP4B BTAF1 PIGA ZBTB7B CNOT6 ACVR2A CUX1 DGCR8 ULBP1 VPS4B OTUD5 NLRP8 POFUT2 SH3RF2 GINM1 VCF1 MAPK12 CAPZB MAML3 PLEKHM2 TP53 MOGAT2 IQCE C1orf115 GM2A SDHAF4 RANGAP1 ARHGEF18 CRYZL1 BCAM ACACB NAV1 MCC SACS TCP10L LRRC36 NDUFA10 DPYD ZBTB24 ASF1B HEY2 CLN8 CYP17A1 C10orf88 SH3PXD2A OXR1 FGF14 VPS41 FAM13B POLDIP2 GLO1 RNF213 ANKRD39 ZNF696 BCL2L15 PNO1 KRT86 TRIM55 EIF2AK2 SEZ6 BMS1 TTLL5 CHST3 RPL13 CLEC4G FLCN APCDD1L GPR4 KCTD7 ABHD2 UNC119B LARP6 PPME1 YWHAH SLIT1 SMAP2 NT5C3B SSR1 SLCO1C1 METTL21A EXOSC6 DZANK1 SPACA9 ERGIC1 SLC49A4 NF2 LY9 UPK1A USH1G PADI1 TMEM65 RNMT PEAK1 POLR1C MCEMP1 MNX1 DTX3 MKX RASSF2 SRRM4 KIF21B CENPH PRDM16 CHRNA4 LLGL1 PHOX2B TSPYL5 KCND2 CARM1 MYCBP2 UBE2J1 FAM194C PDE7B E2F7 NTN1 EXOC8 ATP6AP1 KCNT1 NRK ACVR2B PODXL ACTR1B PARD6B ILF3 DOT1L STK35 KIF19 COMMD6 MOXD1 RRAGD GALK1 REG4 CASP6 CLDN2 RAB3IP KIAA0513 VGLL3 CHRNB1 HOXA13 TMEM201 IRGQ SLC71A2 TSPEAR EMP1 TCF4 PAQR5 OPTC DLGAP2 CSK CRB2 MYO5B COX6B2 GATD1 HELZ2 MKRN1 CRAMP1 FUCA1 MATN1 COLQ CD5 SLC11A1 FASN GALC PDE4DIP MRPL34 POLR1G FAM81A MPP2 AMOTL1 SERPINB9 CRISPLD1 CCNQ SERTAD2 INMT PIGW SBSPON RMDN1 ANKS1A ARHGEF6 ENAH ZNF549 AASS CRELD1 PRTG SLC22A2 PNRC1 SAR1B LMTK2 SH3TC2 PERP IPO5 ZNF584 SOX12 ZNF44 KCNB1 NYNRIN ACTR10 SLC39A3 CNST LRP8 SUDS3 FRAT1 TBX2 ISL1 RTL8C EIF2AK1 SLC15A2 SEC14L2 ARHGEF3 CSMD2 ZNF621 MPV17L LBP TMC8 RPP30 RTN3 CD28 MATN4 L3MBTL3 CSRP1 RGS12 PLPPR5 EDA2R IBA57 SPECC1L TP53INP1 CLDN18 SLC2A4 PARVB SAMD4A GOLGA2 MAPK1 ZNF780B GTPBP1 SLC12A5 KCTD2 FBXO41 SMARCD2 FBXW11 GRK5 TMEM70 GJC1 EXTL3 S100B LONRF2 TCF15 UTP11 TARBP2 PRICKLE2 NSL1 EDEM1 FURIN CCDC9B LARGE2 GCHFR ARMC10 SUFU TERT ESR1 LPCAT1 ST6GALNAC4 ATP2B2 CELSR2 CTDSP2 ATP1B2 LETM1 ADAMTSL1 SPRED1 FOXJ3 C1orf210 CTF1 PDCD6IP SRM APC2 BDH1 EIF3B PPP1R9A P4HB KLF13 MICOS10 SURF6 RASD2 PKP2 SLC4A4 HLA-E POLE RHOU FRG2C SGCD HERPUD2 ATAT1 DUSP7 ARPC1A DCUN1D2 GOSR1 PRPF4 TNIP2 NEO1 SCD ZNF2 EEF1AKMT3 DNM1 PPIL2 HRH3 POLN MBP THAP7 PLCH2 LMX1B MZF1 CUL1 KCMF1 SNX27 FADD PRX MYOG ELP4 KCNE4 IQSEC2 ZNF527 ZNF765 SFTPB CASP2 CBL DISP3 ICOSLG TNRC6A PLEKHG4B DHCR24 ATP6V1C2 CRX AS3MT ZNF496 HOXD3 CAAP1 KPNA1 LAT2 SLC26A1 IFNAR1 EMILIN1 PRKAB2 NR4A3 NCOR2 SLC25A36 NCAM1 GABBR1 FAM111A ARHGAP6 PTPN18 ITGAL TTC39A PDLIM7 TUBGCP3 DHRS12 CFAP91 TRMT9B HEPACAM ING5 ST3GAL1 PSD2 DPYSL2 SH3GLB1 HES2 ABHD5 MRPL4 MYL9 FBXO36 CYTH2 EEIG2 GLB1L3 PIK3R3 PLEKHA2 VEZT DSTN RLIM AMER3 RRP1 CLCN5 DDA1 VPS13B DEFA4 IPCEF1 RTL10 CCNJL ABAT FGF1 ATRAID RGS7BP OLIG3 PIGR FLYWCH1 MAP3K8 MTERF2 KIAA1549 RBM8A LILRB3 PIPOX MPPE1 AHRR ELSPBP1 UGGT1 OTP SGPL1 AP2A2 LHFPL4 MUC13 AHNAK GABRE P2RX1 INPP5A IRAK3 SMAD3 TRPV1 BRAT1 SLC16A4 GOLGA3 KCNJ15 CYP20A1 XPO4 ATG16L1 DTNA TIRAP ZNF101 ZNF430 ARHGEF10 GAD1 ADAP2 PLXNA2 FOSL2 BIRC5 PI4KA UTP20 KLHL17 PLIN3 ADGRE2 RAPGEF1 HIPK2 REM2 PNPLA4 AP1G1 CARD10 TRAM2 CCDC88C EFHC1 GLT1D1 ACVR1B TIGAR LYZ PAPPA KLHL25 MATN3 SRSF8 CRKL NEDD9 TRIM35 NAA40 AP3M2 PTPRN2 PRKRIP1 KRT85 ZBTB3 LUC7L3 NLRX1 CES2 ZNF14 ERMN NMNAT1 FRMD8 NPHP3 FOXK2 TMEM140 COL5A2 EFS PTPN1 PRF1 KRT80 PSD3 FAM20B SH3BGRL3 KATNIP MKI67 PDGFB SLC7A4 KCTD15 GGN ZFP30 TRIM9 GRB7 SH3RF3 HAPLN3 TMEM222 CHD5 KCNJ11 ERP44 MAPK3 LRRC14 BICD2 MACF1 RNF121 NPTXR CPNE3 PEX13 METTL8 CEP170B DOK7 RAX2 ONECUT2 TCEANC2 LRRC1 ABCC1 P3H3 NUMBL TAF8 ZFP1 FERMT1 GRWD1 PLPPR4 CHST6 SLC6A12 SLC7A1 NCKAP5 ADGRB1 PARP12 GRIK3 TOR4A PROX2 PROP1 PLXND1 PPP1R2 ACTA1 MDM4 RORC MAPKBP1 ZXDC BLTP3A FAF2 ABCC5 ATP6V0E2 RELL1 ISM1 CEP164 EZH1 PSEN2 QPCTL MBNL1 TSPYL2 MYO3A UVRAG KRABD2 ITSN1 KPNA6 MCPH1 GPC1 SCRN1 CUL4B KLHL21 PATJ FBXO44 CDK16 WDR7 CASK SUSD6 SLC30A3 MTR PNPLA1 GMEB2 SIX4 SLC6A1 TREML4 HDHD2 GAS7 LTO1 LSP1 SLCO2A1 TAGLN2 HES5 NRIP2 MDGA1 TMEM154 DCP2 GCM1 NDRG4 SLC31A1 SAT2 PCGF5 DNAJC5 FA2H LRRC51 KCNK2 MLXIPL CCDC124 SLC26A7 PCSK2 PDE4A ADIRF CLNS1A SNX21 PCYT1B ZNF581 APPBP2 ZNF197 CDK6 ZNF280B CDH17 SOST ATP9A CNNM2 BRD1 CTSS CBX2 RFLNB KLHL32 AFG2A HSF1 SLITRK1 BSN MTPAP DDX11 SNX24 HEYL PRRT3 KLF8 NRP2 SMAD4 MED27 HAGHL UBE3C ZNF770 MEGF9 C16orf82 HLA-DQA1 TBCC NSD1 NOXO1 CRNKL1 GPR107 SCPEP1 NKX2-3 EFHD2 IFT27 TAGAP TENT5B FOXRED2 GTPBP10 PLEKHB2 CALN1 FOXK1 GTF2F1 TET2 IL17RD ERLIN1 SS18 MYOF HNRNPAB SARM1 FCGRT KRAS TMCC3 GAD2 FBXL16 CARD9 SBK1 MOB3A TOR1AIP1 GSPT1 DSG2 CBX6 DSEL HTT PRRC2B NINJ1 PPCS PTCHD1 PCSK1N PDIA2 NPM3 PTCH1 DLC1 SLC25A1 ZKSCAN1 PRELP AOPEP XPNPEP2 CNN2 LSM14A BCL11B SIRPB2 MGAT3 MAGT1 GNAS NADK TMEM184B DPYSL3 PDE4D PAQR8 GFRA1 VEGFA USP24 ZBTB41 ANKRD23 GLIS1 KITLG CFAP206 PLEKHG2 PARS2 NSMCE4A UBQLN1 FBXL17 NUP43 GNB4 POLR2D TM9SF1 RPS27L CBX4 DOCK9 ZFP36L1 ZNF444 TAPBP CDC42BPB GIT2 PSMA7 ZNF766 FOXN3 IL6ST CLCC1 STK4 THNSL1 TMPRSS13 SP4 C5orf15 TEX2 MGAT1 PTGFR SERBP1 AHI1 SLC17A5 SCARF1 CD300A APOLD1 RAPGEF5 KLHL18 TNFRSF10D RAB37 PLXNA4 XPNPEP1 KIAA0930 MPHOSPH8 M1AP HDDC3 ZFAND5 ACCS AIG1 FAAP20 PBX4 SYNJ1 TGFB3 TMEM204 WHAMM H2AC11 ASPNAT MAP3K10 P2RX7 SIX6 TVP23A MTF1 CISD2 SMPDL3B APPL1 CCND2 DYDC2 PDLIM2 KLF9 RAB2B CLSTN1 CBX5 PRRX1 SYN3 BTBD9 FCRL5 GSK3B METTL9 CALHM1 SPATA6L TMEM132E ZNF445 RAB40C PHKB CORO1C ANKLE1 PIP5K1C NMT1 SLMAP BAAT CMTM4 CAMSAP3 BBS5 SMIM12 LZTS1 TLX2 ZSWIM7 SPRY4 SIT1 SLAIN1 RAB35 FBXL18 MON2 TBC1D5 RMND5A RND2 FASLG TNFSF15 ZNF207 CA5B NFASC ZDHHC17 ABL1 CRLS1 TTPAL PNMA2 PROSER3 NSD2 BCO2 IFNLR1 CABIN1 ELN NFYA MKLN1 PNMA3 ODC1 NUFIP2 RPRML ASB13 PLXDC1 TCF12 FAM149A CLVS1 MYO1H ST7 NUDT21 RBL1 DISC1 GRIN1 GABRB2 ZNF414 AZI2 MPP7 TPM1 ADAMTS17 ZBTB8A HTR1D HSPA8 KCTD10 MRPL44 NIN SLC25A32 GNL1 IVNS1ABP ST8SIA2 ALG9 HOXA9 AGPAT4 LDAH PCDHA9 ALCAM ATP2B3 RAD51B ABI2 ZCCHC14 ZNF557 HOXB4 GADD45A TTC7B GK5 MTNR1B DPY19L4 HUNK LONP2 MTG2 CLIC5 PFDN1 CFAP74 DBT SLC1A2 LNX2 AFF1 PTGS1 ZNF587 RAD1 NRG1 AKAP6 ZMYM2 FAM131B G2E3 EXPH5 TTLL7 CSMD1 ZFP36L2 FHAD1 LPGAT1 YPEL2 SPTBN1 SLC60A2 KCNN3 VIPR2 NOL10 SGSM2 TUT1 MCM4 ATP5IF1 LGR6 SPATA18 FECH TNIK ST6GALNAC3 ENPP1 SAFB2 SIGLEC8 ZBTB40 GALNT2 THUMPD3 CD226 DNAL1 SH3PXD2B PSKH1 RAP1GAP TMEM63A DDIT4L TLDC2 FRS2 ORAI2 GNAZ CD302 ZIC4 PLEK2 ADPGK CD3D SEC14L5 MCCC2 CD99L2 ZNF677 BCL2L1 SLC6A20 CAMK2G DCDC2 PACSIN1 CHD4 ZFYVE1 ZNF793 CCDC142 LNPEP ZNF236 RBBP7 EREG SNW1 ZNF511 MAP3K9 NOL12 RAB6B GNAO1 PML SLC13A1 TMEM181 LGI1 SPSB1 NETO1 PKD2 MED18 DNAJC11 ENO2 TRAK2 MMAA DAAM1 FAM107A ADM2 IQSEC1 PLEKHM1 STAT1 CRTC3 WIZ RNF34 LRRC27 CPM RCC2 KBTBD11 SDC1 HOOK3 PLEKHA6 CYP11B1 ZNF618 PLAG1 SAMD12 CUX2 STEAP2 BAD TRIM68 PHLDA1 PKP4 SLC25A19 ZNF629 SOX4 SHPK PGPEP1 ZNF671 RNF126 C6orf89 NPTN CNTNAP2 KCTD21 ACACA IGF2BP2 RRP12 ATP2B4 SLX4 TRIOBP GET3 RPRD2 RAB31 TXNRD2 GJD3 SLU7 CTSB CD209 TLR8 SOBP NRSN1 SYNGR3 PDCD1 BRD3 PHYHIP NOTCH1 NPEPPS RRP15 ZNF562 SPRN MUC4 TOLLIP ACTR5 MOB3B ADCY1 HS3ST5 CDC40 SLC25A26 WASF3 SNED1 BCAP29 TAL1 YPEL1 CTDSP1 CTNS CELF2 FBXL5
